Gene lists read by software from the paper's tables and supplementary files (Rummagene). Names were converted to human gene symbols, whatever the organism studied; row order is not kept.

Genes (23): AZGP1, ITIH2, PDCD4, GFPT2, TMSB4X, CLIC6, PGRMC1, PYM1, SRP9, TP53BP1, CSTF2, DCD, RAB11FIP5, DNPEP, MAP7D1, SF3B5, OSBP, RBBP9, UQCRHL, EIF4G3, CNOT1, SNRPF, TNFAIP2
Column: ijms-23-15865.pdf-1-Gene_Name

Genes (16): ABCC1, RTCA, TRIM25, AMPD2, ACBD3, POR, EIF5, EPS8, HSD17B10, YBX1, MTOR, VWA5A, HMGA1, ERO1A, MCCC2, TFAM
Column: ijms-23-15865.pdf-2-Gene_Name

Genes (35): CD44, IGFBP3, FAH, VASP, MYO9B, ITGA5, PRKACA, CEP170, DNAJB1, SUB1, STUB1, RPS27, CSK, PTMS, ALPL, FABP5, SERF2, SRPRB, ARL8B, DLGAP4, MT2A, ARHGDIB, H2BC26, SYNPO2, CALML5, RPL18, HSPB8, CD163, MUCL1, EML4, POGLUT3, RTN4, NIF3L1, STEAP4, ACTBL2
Column: ijms-23-15865.pdf-3-Gene_Name

Paper: PMC9784855
